Paper: PMC10349994 (part 2 of 7)
Source: Rummagene, which extracts columns of genes from supplementary tables. Genes are given as human symbols even where the study used another organism, and not in the table's order.

Column: media-5.xlsx-Upstream_CAvsCtrl_T21_RNA-Upstream_Regulator
Caption: TNF, TGFβ1, NFκB, based upon the RNA-seq results (Figure 1 – figure supplement 1F; **Figure 1 – source data 5**)
Genes (908): GHRL, CPE, MAP3K11, PCGF2, CDKN1A, CD38, BMP7, POSTN, HSD11B1, ERBB4, CTH, CBFB, CLCN3, ITGAX, IL9, POU2AF1, MEIS1, FGF10, EPHA2, CALR, CCL5, CASP1, TFF2, MIEF2, BTK, HMGCR, LEP, ATG7, HEMK2, MITF, GCLC, CCN1, NELFCD, HOXB4, IGF1, DRAP1, NRG2, RPS6KA5, BCO1, IAPP, SLPI, TSC2, POR, CTNNB1, CSF2, CCK, TERT, SKP2, YAP1, PTGER4, BACH1, POU2F1, KLF15, CSF1, NEIL2, CDC73, CTLA4, NFIL3, LIN28B, MAPK8, CDH1, ATP2A1, JAG1, LCK, NRAS, CHEK1, CTNNBIP1, MUC1, MAX, ITGAV, VDR, NBR1, PIK3CD, MXD1, SNX27, EPAS1, GNL2, PNN, RNF5, LPIN1, AGER, CDKN2A, FBXW7, STIM1, UTRN, TLN1, RNF20, WWTR1, RAB2A, IKZF1, HLX, UFC1, PTPN1, ATF1, SMO, RGCC, TXNRD1, EDN1, SS18, MYB, CPT1B, PDK1, TRH, LDLR, NR3C1, ASAH1, ARID1A, RNF139, SREBF2, MAP3K8, CD28, MPC1, ELK3, CISH, YY1, TICAM1, SP1, TRAF2, BCL3, CD5, STK11, OSCAR, CHKA, HOXA5, GPS2, ASIP, FAS, RRP1B, ACACA, BHLHE40, SIRT6, IDH1, SULF2, EDEM1, CREB3L2, CD24, TLR2, IL13, SMURF1, PDE8A, LTBP1, ID2, TLR4, TGFB2, FLT1, VCAN, MYLIP, SLC39A14, FZD8, CREBBP, IFNG, SPTLC2, E2F2, UBA5, MMP13, MPZ, NPPB, EGR3, FGF4, IL33, PXDN, CFL1, STARD5, CLEC2A, NRG1, SBDS, THRB, CLIP1, GRIN3A, ECSIT, SLC13A1, ADRA1A, TNNI3, HNF4A, CNTF, STOX1, HMG20A, HMGB1, DDIT3, PRKCA, TARDBP, TDO2, ZMIZ2, CEBPB, AQP11, HOXA11, LIPE, FOXL2, PRL, RARA, BMP2, SUPT20H, OSMR, EIF2AK2, COLQ, BRD2, GSR, CYP26B1, UCP1, C5, RAF1, CDK4, CREB1, CNBP, GNB2, FOS, CHCHD2, TMBIM6, LMNB1, SOCS2, SH3KBP1, NFYA, CDK5RAP3, ADGRE2, ATF7, TRIB3, SRSF1, TAL1, GAST, KITLG, REL, ATF6B, MAVS, STK24, HINT1, GPR15LG, STAP2, EPOR, MEF2C, ETV5, DGAT2, CD3E, EGR1, KLHL21, CCR3, DSCAM, PRKAR2B, ITGA11, MST1R, CXCL12, ELL2, ZBTB16, IL2, NRF1, IKZF2, LIN9, FOXO4, TCF7L2, RELA, IGF2, CALCA, USP4, SIRT1, MAF, COL6A1, NOD2, EGF, LTBP4, AGT, TBX2, MYD88, GABPB1, MTA3, BPIFB1, PLAU, PML, XBP1, RBCK1, INS, SYVN1, THPO, ANGPTL4, CASR, MBOAT7, TOP2A, CREBZF, SAFB2, SNCA, TFE3, SIRT2, PTGS2, APP, MIF, PARP2, JMY, ELAVL1, MLXIPL, BRAF, HDAC10, MSC, HDAC3, KDM5B, ATP1A1, GPER1, SP110, SST, LCAT, LAMA5, SCD, NFATC1, AHR, UFL1, IPMK, NFATC2, PPARG, LMNA, NCR2, CRBN, GLI1, UBQLN2, LAMTOR1, FASN, HOXA3, SLAMF9, CD40LG, SQSTM1, CHUK, E2F4, GLI3, CNGB3, SAMHD1, MAP3K1, DUSP5, ATE1, SOAT1, BCL6, TUG1, CFTR, AGPAT2, TXNIP, ATXN2, IRS1, BCAP31, SLC37A4, ACTL6A, FA2H, VHL, PPARGC1B, PCDH11Y, E2F5, CTBP2, SLC27A2, THRSP, TLR9, MS4A1, MBTD1, GRN, STAT5B, ADAM10, NFKBIA, FBXL16, TNFSF13B, HOXB13, BDNF, RASSF10, TRAF6, FDFT1, PRKAA2, OSM, ZNRF3, SELENOS, AGRN, XDH, NRG4, GDF2, ERN1, TAFAZZIN, ELOVL5, PTP4A1, NCOR2, SMAD1, CSF1R, EIF2AK4, GIP, DUSP1, HDAC1, TRIM37, SLC6A2, H1-6, BOK, SPOP, SHC1, SUPT16H, ERBB3, MYOD1, CD2, RAC2, NELFE, ELK1, ATF3, ACSS2, RHOB, ADCYAP1, BTG1, F2, RNF138, ID1, TBXA2R, SETBP1, CLEC4G, HFE, PER1, E2F1, SPI1, ADRB3, FTO, DCAF1, PCLAF, SMARCA4, MYBL2, ATP2A2, CYP7A1, PAX3, NAE1, COL4A1, PIK3R1, HSPA5, EPCAM, AR, IL3, MAPK7, CBX3, BNIP3L, S100A8, STRA6, RASSF1, PLA2G10, MTTP, BRCA1, EIF2B5, FGF2, TGFBR1, MLX, HTT, STUB1, CSF3, CASP2, CD14, SLC2A1, AREG, KDM1A, EIF2AK3, SHBG, TAB1, JAK2, ATR, ELF4, H6PD, ILF3, MFSD2A, DLL4, VCP, GRP, CTBP1, LCN2, PEMT, UCHL1, AKIRIN2, BMAL1, RGS4, ASGR1, GCLM, AIF1, TOX, RAC1, PPARD, HES5, ATM, RPL22, TCF4, GNB1, ADRA1D, BACH2, N4BP1, HDAC2, KAT2A, NCOA2, H2AZ1, GATA1, DNMT3A, CDKN1B, PEBP1, SOCS3, MET, TGIF2, TNFSF11, EGR2, HNRNPA2B1, EGFL7, NUS1, MFAP2, EIF4EBP1, PIN1, OGA, KDM3A, LILRB3, SMAD3, CDH5, PTP4A3, MED13, ATG5, IFI16, LYN, MAPK15, EPHB4, ZNF395, PTN, CD40, MRTFA, ALB, ABCG1, EIF2A, DST, TXN, MAPK9, APAF1, IGF2BP1, CEBPA, PACS1, IL1B, PDGFB, PRMT5, CKAP2L, RETN, SRC, ABCA1, GATA3, CYP3A4, SREBF1, ELK4, BCO2, ING4, RBPJ, TRPS1, APOA1, MOG, PRKCD, TYROBP, GFI1, MYOCD, LGALS3, JUND, PPARA, ID3, NCEH1, SATB1, TLR3, EIF4A3, RETNLB, MBTPS1, APOE, USF1, TCF3, PSMC1, EIF4E, TNFSF14, PER2, PARP1, STX2, INSIG1, STAT1, G6PC3, RAD21, IKBKB, FGF9, CYP51A1, STAT6, PTEN, LIN28A, SMARCE1, HIF1A, FOXP3, NPSR1, TRIM33, ANGPTL8, TCF12, FGF21, CST5, CBLC, GLI2, KRAS, PEX5L, BRD4, PRDM5, MAPK1, POU2F2, ZNF768, KL, CHD4, CETP, CYB5R4, VAMP3, APEX1, EHHADH, MAP2K5, GATA2, SH3TC2, ABCB4, PSMB11, FOXO1, MDM2, HOXA4, CASQ1, TGM2, NPM1, CTR9, KDM8, CREM, PLSCR1, PRKDC, PLAG1, PROM1, EPO, CCN6, ATN1, FBLN5, SFRP1, INSIG2, MOAP1, PRKCE, MNT, ATP5IF1, CSF2RB, GNAQ, SGF29, GADD45GIP1, KLF5, RELB, MEF2D, YWHAB, PIWIL1, LMO2, CORT, ADIPOQ, ACSL4, DYSF, SENP1, FZD7, H2BC17, PTGER2, QKI, NFE2L2, MEF2A, HOXA9, MAP3K5, SKIC2, ASH2L, TSC1, SRF, NGF, JUNB, INSR, CEMIP, FZR1, JAK1, UXT, MMP1, PDPK1, SCAP, ZC3H12A, LDB1, TCL1A, POMC, STAT5A, STEAP4, SMARCA5, MAPT, PSEN1, HRAS, ERG, RABL6, HNRNPD, PTX3, TGS1, NR3C2, CCDC3, IL10, IFT88, GPR68, TFRC, CARM1, EPHB1, TNFRSF8, ZBTB33, MYC, SEL1L, WNT5A, PHIP, LEF1, RPS6KA4, CLEC11A, CCL4, RPS20, BMI1, SPARC, ZBTB7B, MAPK14, TGFB1, MAPKAPK2, DNAH8, RGS19, RORA, KLB, SERPINE1, HMGXB4, FUBP1, IL11RA, DAB2IP, ACACB, FGFR3, NPC1, LRP2, TP53, TAC1, CBLB, ALDH3A2, PPARGC1A, HIC1, SMC1A, PGR, IL1A, SOX2, GNAS, CLDN4, PSMB9, EDN3, HDAC6, ELOVL2, CLEC4M, GNRH1, SPHK1, ITGB1, WBP2, LTA, NCK1, CCAR2, TSC22D3, RIGI, SMAD7, NELFA, ERBB2, CLDN3, NR0B2, MAPK10, EP300, TLR7, BTNL2, ETV2, TBXT, DBI, CNTN1, SSBP2, DACH1, HSF1, NCK2, NR1H2, USE1, ESR1, ANGPTL3, BCL2, CD244, TREM1, IL4, ATP8A2, CLOCK, SIN3A, TWIST2, ESR2, TP63, LILRB2, SPP1, OSBPL8, IKBKG, YBX3, INTS11, STEAP3, WT1, PPP1R1A, TGFB3, SOX11, KLF6, PCYT2, BCAS2, IDH2, EIF3E, IL17A, ZDHHC2, KIF3A, NANOG, ERN2, CYLD, FADD, ATP7B, NR1H3, FOXM1, HNRNPK, AZGP1, HGF, FGFR1, CERS5, ZBTB20, ETS1, EIF6, DMRT1, GPAT4, NFX1, IRF8, TNF, ZBTB17, GYS2, PRMT7, AIMP1, L3MBTL2, ELOVL3, ACLY, A2M, NR4A1, CHRM1, CDK19, SUZ12, SFTPA1, GSK3B, FN1, NFYB, RBL2, PRDM1, FOXO3, LIF, GPC3, HDAC5, NFKB1, MC1R, IL15, FGF19, WFS1, IL5, IFNB1, RNASEH2A, MAFB, SLC22A5, EGFR, AKT1, NUPR1, RPTOR, NR1D1, CTSG, BMP10, ETV3, FOXO6, PAX5, RUNX1, FGFR4, PTH, TP73, TIMP3, OGT, PRKCB, LIMK1, PLD1, TOR2A, COPS5, TSLP, MED1, STAT3, PAX9, MTOR, FGF1, SDC4, IRS2, PIAS1, SRSF2, S1PR2, VEGFA, RPL23A, KLF2, TGFBR2, SPHK2, SPIB, IL6, CTCF, TGFA, BRD7, TFAP2C, OBP2B, GNA15, RPS6KA2, THBS4, CCL3, RIPK2, CD44, SERPINB7, HMGA1, MAP1LC3B, STRAP, NFKBIB, RB1, MRTFB, CCND1, HSPH1, CSF2RA, SIN3B, MAP2K1, MASTL, HSPB2, RUBCN, TGIF1, XAF1, ADAP1

Column: media-5.xlsx-T21_IFNvsCtrl_Upstream-Upstream_Regulator
Caption: TNF, TGFβ1, NFκB, based upon the RNA-seq results (Figure 1 – figure supplement 1F; **Figure 1 – source data 5**)
Genes (1326): RCAN1, PIAS2, KLF2, PIMREG, LDB1, TAL1, GABARAPL1, ASCC1, ELK1, TRAF3IP2, PRKCI, RNASE2, CDK5, MAP2K3, PIP5K1B, SPI1, CBFB, NPR1, GPR132, EHMT1, TRIM28, XPA, CGAS, RAF1, POU2F2, TCF7L2, SOCS2, IL10RA, TRAF3, UTRN, UNC5B, EIF4E, CARD9, ST6GAL1, METTL3, PPP1R15A, LAMA5, GIPR, ERBB4, BRAF, CLEC4E, TRPM2, CD70, KAT5, USP4, OSMR, IRF3, ATG5, NPM1, PAF1, TREX1, NAB2, IFNA16, SH3RF1, MST1, TDO2, ERG, MYC, EGR3, HSP90AA1, NRG2, CD38, PPP3CB, CD34, PLAG1, SIGLEC1, SFTPA1, PDGFRA, SGMS1, SMPD2, PDE4B, F13A1, MVP, HNRNPA1, PRNP, EGLN1, FOXP3, ATXN3, PRKDC, NOTCH2, ZMIZ1, IL10RB, EGFR, NEK2, STING1, RPL11, USP7, RORC, NGLY1, TERT, PTPRR, VAV1, E2F1, KDM4A, CSF2, IL18R1, CEBPA, SEMA3E, HLA-G, NFKBID, WDTC1, CBFA2T3, IFNGR1, RFNG, ZNF366, LRBA, SRPK1, STEAP3, HAVCR2, CNTF, DEF6, FAS, SQSTM1, ZDHHC1, IRF7, LILRB4, MARCHF2, CD84, CLCN1, PIM3, CCND1, PARP9, IRF4, FRK, POSTN, IL2RA, CBL, FBXL16, RNF138, CDK19, BRMS1, PGK1, PELI1, TRIM8, RASSF6, IRAK1BP1, CASR, TNIP3, AKT1, GAB3, RARA, ADRB2, CAVIN1, TASL, TNFSF13B, BCL3, BRD2, IKZF1, AURKA, ABCC8, SH3GLB1, ARID5A, BACH2, CLPP, LETMD1, CPT2, HSPA8, VDR, VHL, TET2, ZC3H12C, DHCR7, GLI2, SLPI, SAMSN1, TNFRSF13B, LAMP2, PPP1R1B, ROBO3, NFKBIA, MOAP1, RPTOR, IL17A, COPA, SASH1, YWHAQ, ETS2, CMKLR1, HLA-C, MAD2L1, TNFSF14, ANGPT2, CCL11, FOXO3, HDAC1, ESR2, DBX1, AHNAK, ITCH, FCGR2B, MIA, XRN2, OLR1, RIGI, SLIT2, ARID3B, DDIT3, CD40LG, MAP2K7, FGF3, CDH1, TAC1, RAC1, TNFSF9, NPC2, LCN2, PRKCB, LGR6, SNAPIN, KLF1, AKAP10, CTNND1, CHEK1, CD2, NFYA, IFNA14, RBP4, PTPRC, GNB1, VCAN, ACKR2, MAP3K3, TEF, IFNE, SP1, TCL1A, SNCA, IL33, FLT3LG, NLRP12, TRA, SP2, CDKN1A, HEMK2, MYD88, FOXL2, F7, E2F5, TAF1C, COL1A1, FCAR, SPHK1, NKX2-3, LECT2, CDCP1, ELK4, IGF1, PLAAT4, PTP4A3, BRCA1, LEF1, CD276, NQO1, TRIL, ASAH1, IFNG, APOA1, P2RX4, ELOVL2, TBC1D23, MAPK14, SNRK, FCGR2A, CAPN1, BAX, CDH5, HOXA3, TGFBR1, OSM, IL1RN, TBX2, TACR1, SERPING1, GFI1B, ADAMDEC1, EIF4EBP2, ZNF598, TUG1, KLF7, APC2, FOXO1, CXCL10, ATAD3A, SAMHD1, TNF, RB1CC1, TOX, DCC, IFNA5, CD40, MST1R, FSHB, ETV7, POU2AF1, GSTO1, AGT, IL1A, ID2, CDC73, SLC12A6, PTGER4, PTP4A2, SELL, LGALS3, MAPK11, TFEB, TFPI2, ANG, SEC22B, IVNS1ABP, SS18, IFI16, MAPKAPK2, MED1, RB1, TOP1, MMP2, ZBTB33, NEK7, RAPGEF1, TGFB1, CCK, ADAR, MAPKAP1, TXN, ERVW-1, PXDN, TRIM6-TRIM34, HSD11B1, RELA, IGF2R, CRY2, EPAS1, SOCS3, KRAS, IL2RG, NMRAL1, FLT3, DOCK8, IFNL3, TERF2, SYK, RPS6KB1, GIP, GPX4, NOD2, BANP, TNFAIP3, SKP2, RARB, MYOC, DIABLO, PPARGC1A, PIK3R1, GCH1, SH2D5, NCOA1, PLTP, NSD2, TREM2, IRAK4, MAPK8, PCSK9, PTAFR, PML, MKI67, TP53, PIM2, KMT2D, AKAP12, PROCR, SARM1, CXCR2, CTLA4, NCF1, UBA7, RPL10, CFLAR, PPP2R5A, ING4, TLR9, POLG2, ZNF385B, ARRB1, SYVN1, KLF4, NKX3-1, GSK3B, TRPC1, GCM1, ANGPTL7, PYCARD, KIT, LBP, DOK1, IL7, TGFBR2, FLT4, VEZF1, STAT3, FZD1, USP22, FGF1, TNFRSF10A, SMARCB1, DEPTOR, CSF1R, CLEC6A, ZBED2, IL27, KLF3, KLK5, SIAH2, STAT2, DUSP11, VLDLR, APOD, DUSP10, TRIM32, PADI4, LCP2, TNFRSF25, NFATC2, CCDC88A, PRMT7, TLR7, IL37, CHD1, SUPT16H, RUNX1, SETD7, IRAK1, COPS5, EZH2, VASP, MALT1, MLST8, PLEC, CISH, RACK1, RNASEH2A, MAP2K4, NGEF, CD160, MAPK7, USP28, CBX2, SIN3B, TAPBP, JAK2, PAGR1, NBN, NOTCH1, IKBKG, FANCD2, IL6R, RNF152, ITGA5, CNOT7, WWTR1, SOD1, NONO, MAVS, TGM2, DCN, TNFSF11, CXCL1, BLVRA, CRY1, TIMP3, IL5, FEM1A, UBE2I, APOE, UBD, VIP, EIF4B, PCGF2, STAG2, GJB6, FGF10, GJA1, SMYD5, IRGM, MEF2D, RC3H1, TLR2, PIK3R2, JUP, PI4K2A, KITLG, ARL5B, PCDH11Y, LGALS9, HDAC6, FIGLA, NUCLEOLIN, CSTB, FBXO42, HIF1A, XIAP, TSC1, MDK, NCOR1, ADIPOR1, LGALS9B, MAPK8IP1, SHARPIN, XCL1, CD22, CLU, TRIM21, JAG2, TAFA4, PRKAA1, RBPJ, KLF6, IL6, GNA14, COQ7, C3, APOC1, MAPKAPK3, USP19, ADRA1A, BHLHE40, LNX2, BMP7, PARP14, WWP2, TNKS, CD274, ADAP1, ZBP1, TXK, ITIH1, CCNE1, F2RL1, ATP6V0D2, MAP3K8, TWIST1, FANCA, CD24, CSK, AHCY, IFNW1, PRDM16, ARHGAP21, CAMP, RPP38, CTR9, IFNL2, CCN1, TCF20, PAWR, CREB1, POR, PIK3CG, CBLC, ATF4, DNMT3A, GPX1, EGF, DSCAM, GSE1, KDM1A, CD80, FZD9, HSPA9, GAPDH, TNFRSF9, XPC, ZFP36, PTGER1, IGFBP2, SSRP1, TYK2, CPT1B, PPARD, PTPN11, PAK1, HOXA9, BIRC3, SWAP70, SOAT1, WAPL, CSNK2A1, KCNIP3, KCNJ10, MXD1, CTSS, NFATC1, FOXO6, TYMS, SETDB1, SPRY2, CD200R1, EIF4G2, KDM4D, BCL2, HAVCR1, LFNG, HNF4A, IL1B, LCOR, PHLPP2, ALK, TAFAZZIN, ZNF768, C1QA, PRKAA2, AKIRIN2, SRCAP, FKBP1A, RNASE1, COL18A1, PHF6, DLL3, DHX9, ZC3HAV1, ADCY7, CXCL12, HUWE1, FSTL1, LRP5, IFNLR1, SP110, GPC3, ACVRL1, DGKZ, ZNF395, FCGR1A, PRKN, PPP1CC, DRD5, BIRC2, CALCA, PEG3, PKNOX2, LAT, CHRNA3, NOTCH4, TOP2A, MSC, IL12A, IFNK, TRADD, PLK2, BECN1, KEAP1, REN, MAP2K2, JUN, PTPRJ, PON1, EIF2AK2, B3GNT2, ZMPSTE24, IL26, TOPBP1, ETS1, MAS1, FANCC, IL32, IFNL4, LGALS1, HIC1, RARRES2, TNFRSF4, ATM, ARNT, HMGA1, PDK2, CTBP1, METTL1, SIAH1, DCAF1, TFAP4, CXCR4, BRCC3, STAT5A, MAP3K2, MAPT, PIM1, MSRA, AHR, ELANE, KLK4, C1QBP, AR, JUND, MAP3K14, SP3, TXNRD1, TRAF5, RIPK2, DAB2IP, EP400, PCBP2, BTK, ELF4, ACP1, BAG2, IL12B, HCK, UCP1, PTPN12, IL23A, BMX, INSIG1, STUB1, AXIN1, THPO, KLF11, PTPN22, ZBTB14, RAPSN, THBS4, SPATA2, IRF1, CDKN2A, PYHIN1, PPP5C, IL19, BCKDK, STAT1, BIRC7, DUSP1, CDK2AP1, VEGFA, PTK6, AHI1, TP73, IL20RA, ZBTB16, NLRC5, CCN2, HMG20A, WRN, COP1, EEF1A2, DNAJB4, ORAI1, RPS6KA5, SOCS6, NHERF2, NFIL3, PRTN3, RBL1, SOCS1, BCL2L11, EBI3, UPF3B, ID3, DDB2, KHDRBS2, RABL6, PLP2, BAK1, CCL5, SRC, LILRA5, LRRK2, SOX3, SLC6A1, MAOA, SATB1, IFNA7, CERK, KLK1, IL4, HSPG2, ORMDL3, EDN1, SGPL1, NUPR1, LRRC19, NRAS, MTA1, FABP5, BCAR1, PRKD1, PPARG, CERS2, IFIT2, EBF1, CSF3, IKZF2, PARP1, VCP, TAB1, SLC9A3, CHUK, FZD7, PSMD10, PRDM1, IRF9, OGG1, HCAR2, CREBBP, ELAVL1, BICD2, MEF2A, TNFSF12, MXI1, ADRA1D, PRDM5, LGR4, PTH, IL2, TRIM38, SOX1, IFNA10, IL18, PPP4C, MAFF, RNH1, SHC1, CASP10, EGR1, NRP1, FADD, NLRC3, MAPK9, KCNA3, PAX5, CTSG, CLEC10A, FBXO44, LYN, NCOA2, MUC1, LUM, ITK, ILK, RGMB, CD44, GPS2, RUBCN, HNF1B, IL10, GATA3, CELF1, BBS12, STAU1, EGR2, S100A9, NEK6, IL17B, STAT5B, SLC52A1, REL, TNFSF18, CD81, HMGB1, NASP, CITED2, DPH5, PF4, ITGAM, DEK, NPSR1, SENP3, IFNB1, CD247, GPX5, CHADL, SH3KBP1, A4GALT, TRIM37, OAS1, CAT, CD300E, APP, IFNA6, RGS10, GNA12, CD3E, ADA, LRPAP1, IL27RA, LDLR, CUL4A, TFRC, HDAC3, CD4, TP53BP2, MC4R, IRAK3, TKT, CX3CL1, NFKBIB, OVOL1, ABRAXAS2, JAK3, PRL, ERBB2, LAS1L, APEX1, TICAM2, MS4A1, SMPD1, ATR, NR3C1, LRG1, MFNG, MAP2K5, RAG2, NCOA5, S100A10, NLRX1, SUPT20H, F2, SMC1A, TLN1, CXCL3, TRIB2, GDF15, MDGA2, UBA2, RELB, CEBPE, ICOS, CXCL8, RPS6KA4, IL21, SYT11, BCOR, CBFA2T2, CRIPTO, ZBED6, TIFA, RNF122, MED13, GRN, CARM1, PRMT2, PROKR1, ARG1, PROC, NQO2, S100A8, GLUL, PPP2CA, SMARCA4, TARDBP, CD28, TNK1, TET1, ZNF300, TIRAP, RPSA, SEPTIN4, CTF1, LPAR3, EZR, RYBP, GLRX, HECTD3, SENP6, GAB2, PER3, CD14, RBCK1, PTPN6, LMNB1, STAT4, PTX3, IL1RAPL1, IFNA4, TBK1, IKBKE, HSPH1, NTN1, SLC16A3, TYROBP, MAP2K1, TRIM24, IL18BP, AIRE, TNFRSF6B, TNFSF10, SERPINE1, OSCAR, SGK1, FGD3, AGRP, IL15, PDPK1, IRF2, HSPD1, EIF4EBP3, PDE4A, SCARB2, SETD4, ATF3, CLIP1, PDE10A, IL31, SUMO3, DICER1, APOL1, GABARAPL2, LAIR1, CEBPB, POLDIP3, CTNNBIP1, P2RX7, ARRB2, STAP2, ENPP7, ERN1, ADAM17, IRF5, GLI1, CD180, CSF1, MECP2, IL11RA, LMNA, RNASEH2B, MITF, PDK4, IRF6, DRAP1, HDAC5, IFIH1, USP18, MSR1, CXCL13, TCF3, PLK4, ATP1B1, BTNL2, DHX15, LMO2, WNT5A, CD69, GPR15LG, PTEN, FOXO4, LIF, EP300, CD5, AP3D1, PKNOX1, GNB2, SIRT2, HRAS, CYBB, GJB2, DPY30, C1QTNF1, PANX1, PRKCA, DNASE2, MAPK13, TICAM1, DVL1, SRGAP1, MKNK2, GNAQ, IGFBP7, NEIL2, PNPT1, PRKCQ, IL1R1, TFDP1, RNASEL, IL13, SREBF2, ESR1, IRF8, ULK1, PLCB3, IL24, RHOB, SOX11, TAF6, FTO, HNF1A, RNF144B, CXCL2, ERF, TNFAIP2, FYB1, MNT, IFNAR2, RETN, IL3, NGF, SLC22A5, IKZF3, NFKB2, TRPV4, MYOD1, BPI, VIPR1, RAG1, RBL2, NOX4, KAT2B, ZBTB10, PGR, HGF, LPL, LAX1, GCA, SIRT1, GSR, MET, FN1, SMAD7, TLR5, PDLIM2, ZMYND8, DNMT3B, HOXA10, APCS, MAP2K6, PLCG2, PRKCE, FOXC1, CBX5, UCHL5, SMAD1, ZSCAN4, MIF, CSNK2B, FOS, BRD4, TCF12, TNFSF4, HMGXB4, RAN, ABL1, LTBP1, PNPLA7, MAPK1, ARHGEF2, IFNA17, TLR4, PARK7, EIF2AK3, BST2, TAP1, HCAR1, NF2, DHCR24, MAP3K7, HNRNPD, IFNA21, MERTK, SELPLG, PLA2G4A, ITGAV, NRG1, TET3, SPON2, FASLG, USP25, XDH, EXT1, CYBA, SRF, IFNL1, CTH, ANXA2, MMP9, HRH2, SMARCA1, CASP8, CSNK1A1, GAS2L3, TNFRSF8, TSC22D3, PIAS1, HDAC11, TNFRSF1B, CCL3, DHPS, IKBKB, WNT16, GFI1, GNA15, SMARCA5, LIPG, IFNA8, APBB1, ALDH2, RAB10, ESRRA, SPHK2, LAT2, IL31RA, IL1RAP, JUNB, ATG7, CEMIP, PLK3, CFTR, CTTN, MYB, PLIN5, EZH1, RNF216, PAX3, PDX1, POU5F1, AIM2, ARL11, NCF4, ASNS, NTRK2, PRF1, PIN1, PGF, KLF5, TRAF6, WT1, ELL, TNFRSF1A, HMOX1, CD163, CLEC12A, ACTL6A, STIM1, CCR5, BCL6, RHOA, NPC1, IGBP1, SGCB, TRPC6, STAMBP, GSK3A, UCHL1, APC, FSCN1, FGF2, CACNA1A, ITGAL, TGFA, MARCKSL1, GH1, IFNGR2, DAXX, CNOT3, C5, SMCR8, SPTAN1, ISG15, NFKB1, GMNN, MARK2, SALL4, IDO1, PTK2B, CLOCK, LRRC32, ZC3H12A, C1QTNF6, BLACAT1, DVL2, POMC, IFNA2, PTGS2, SAFB, ADGRE2, PRKCD, PDE3B, STAT6, PLK1, ATP8A2, CEBPD, DDB1, CDK6, IGF2, DOCK2, BLM, SLC27A2, TSLP, TCF4, MMP8, CD300LD, NCOA3, EPOR, JAK1, HSD17B14, H1-2, ADORA2A, C1QTNF4, TSPO, PLA2G7, TNFSF15, TOLLIP, IFNAR1, CASP8AP2, NOS2, IPPK, PDK1, INAVA, TLR3, MTOR, SELENOK, LEP, CLEC4G, SLC15A4, SOX2, CTNNB1, TREM1, GABARAP, TSC2, C5AR2, CPB2, OPA1, SLC13A1, EIF4A1, NCR2, NDFIP1, TRIM14, UXT, IMMT, DOK2, EIF4EBP1, STAB1

Column: media-5.xlsx-T21_IFN_CAvsIFN_Upstream-Upstream_Regulator
Caption: TNF, TGFβ1, NFκB, based upon the RNA-seq results (Figure 1 – figure supplement 1F; **Figure 1 – source data 5**)
Genes (956): SOCS2, ILF3, NCOA2, APP, EBI3, STK11, USP18, PLK4, IQSEC1, RABL6, IKBKB, BMP10, BMP7, DOCK8, SNAI3, HOXA11, ANGPTL3, EPHA2, KMT5B, NGLY1, PRKAR2B, FLCN, STAT2, TRIM28, LIPE, PHF8, GRK5, ITK, IL15, ACSL4, YTHDC2, E2F3, IKZF1, PTEN, WBP2, FOXO1, PRKAA1, HAVCR1, ACKR2, FGF10, MAD2L1, SIN3B, EIF2A, SAFB, ZNF431, SPP1, UPF2, HSP90AA1, STAT3, YWHAZ, SYVN1, NFATC1, SGPL1, LMNA, COP1, CD5, COL4A1, STXBP3, DNAJA3, DPH5, POU5F1, RPL39, TNK1, HOXA3, SQSTM1, CTBP1, MYC, PDK1, CTSG, KDM1A, MTA3, PNPT1, ACACB, PSAT1, IL27, GATA1, EPCAM, PPIP5K1, IL10RA, FOXP3, HDAC5, FNDC3B, ZG16B, TSPO, TNFSF11, PLK1, TAFAZZIN, CUL1, KLF3, MTA1, TOX2, RNF167, HDAC1, HSPA5, ZBTB10, ARID3B, GABARAPL2, SYK, OSMR, IRF4, TP53, CCN1, GNL1, RRAS2, LMNB1, SLC22A5, CCN6, GFI1, F2R, STAP2, HOXA9, OVGP1, LAS1L, SURF4, EPSTI1, HCAR1, IFNE, NEK2, NEK6, KRAS, UBE2E3, SMAD4, GLI3, MAF, SLC6A1, FZD9, KDM5B, IL17F, USF1, NQO1, PTP4A3, CD14, CISH, STAT4, UBE2L6, PTN, TNFRSF17, SMAD1, GNA15, ECSIT, MAML1, SKP1, BLVRA, SGPP2, PC, ITGAV, RBP2, GPS2, NOD1, HLA-G, FADD, IRGM, BMP15, SRSF1, KITLG, ETV5, PITX2, RIT1, IDH1, DDX25, IFT88, HINT1, PDX1, SMAD7, TFE3, CASR, TLR2, SFTPA1, CHRNA3, STING1, CYB5R4, NPM1, RIF1, TRAF2, IDH3B, TFEC, MAPK3, S100A8, MTOR, MOG, SLC18A2, CD244, BHLHE40, ETV2, DDIT4, ELOVL3, NFYB, MRTFB, CYSLTR1, PROM1, NR1H2, IFNA2, NCF4, NFKB1, CX3CL1, IFNG, CD24, MED13, COMMD1, FDCSP, NONO, PRKCD, KCNE3, EGFLAM, TIFA, MAVS, THPO, MACROD1, NPC1L1, EIF2AK3, NTRK1, PTH, SERPINA1, MAD2L2, IL3, A2M, RAB1B, PPP2R5C, PARP1, VEGFA, THRB, CREBBP, HMGA1, NFKBIB, GNAQ, ABCA1, ERG, MAPK1, REL, MAP3K14, NFAT5, APOA1, TRAF6, PEX5L, PCBP3, CTSO, HSF1, SPARC, KLF2, CD276, ADRA1D, TCF12, LMO2, LARGE1, AMBRA1, PAX3, SIRT1, SUZ12, WASF3, TREM1, PLCG2, H1-6, PREX1, GAPDH, CD38, RGCC, SPIB, GNG2, ACVRL1, EGFR, SIRT2, HMGXB4, UCP2, RNASEH2B, RNASE1, SMURF1, ZNF708, NCR2, XBP1, DDIT3, MIF, MYADM, GDF2, RC3H1, MAFB, CPT1B, IFNAR1, HSPB6, SMAD3, RPS6KA2, IL24, MGAT3, RAF1, ATF1, EIF4A3, ORMDL3, POU4F2, RNF139, ZNF528, STXBP2, NR3C1, RNF138, NPSR1, KIT, WWTR1, EZH2, ARHGAP31, KIF21A, CBX5, PTK2B, NAALADL2, SLC5A8, RASSF1, SIRT6, ARNT, RNF5, OSCAR, CDC73, SCD, BRD4, IFIT1, BRD2, CCR2, ATXN2, SMURF2, LYL1, IL17A, CDKN2B, PF4, ESR2, ELOVL2, ATF3, LTBP4, CTNNB1, IL4, SATB1, TRIM32, PPME1, CYP51A1, FOXC2, TUG1, LDB1, EIF6, C5, SREBF2, RELB, YY1, PDGFB, MTAP, TCF7L2, SHC1, PAX7, INSIG2, IFNK, MAOB, SMARCC2, IGFBP5, ZNF85, EIF2AK4, CD2, IAPP, INTS11, THBS4, CLIP1, MAPK14, AKT1, ZIC5, MANF, TRAF3, NCOA3, BCL2, ABCB4, CSF2, MYCL, RPS6KB1, ITGB2, IRF3, SOCS3, ABCG1, GPR132, NOTCH1, GNAI2, CCL5, GNMT, CDKN1A, NR3C2, MYOD1, DUSP1, IRF1, SNCA, MEIS1, GSE1, FOXC1, LRBA, PPARD, RBM5, BNIP3L, TLR4, STAG2, EMD, FGF19, DUSP16, PPARG, ESR1, LAMA5, NCOR1, HCAR2, PTGS2, CYP3A4, PAK2, ZFP36, SLC13A1, TNFAIP3, UBA7, PPP2CB, PROK2, LPIN1, NKX2-3, HRAS, S1PR2, PISD, STARD5, COL10A1, IL21, SMARCE1, TICAM1, FMO3, PSMB11, LILRB3, WNT5A, PRDM16, ABI1, ZNF710, PLA2G10, MMP1, SHH, BCOR, IFI16, IKZF2, PRKCI, POU2F2, MLXIPL, CSF1, VCP, TREX1, SFRP1, HDAC10, KMT2A, EPO, FDFT1, GOLPH3, PRMT5, CTNNA1, XRCC5, JAG1, CD40LG, MAPKAPK2, FBXO42, ID3, SKA3, EDN1, CD164, GATA3, APAF1, FBXO44, EP300, KLF6, NTRK2, ASGR1, KLF15, HDAC3, SPACA6, LEF1, MAPK8, CHI3L1, CIP2A, TARDBP, FOXO3, IRF2, NAPA, ZBED6, CEBPB, MTTP, AHCY, DNAJB4, ZBTB16, UCP1, ERN1, SRSF3, KLHL15, SUPT16H, TMEM208, IL7, IL2RG, IGBP1, GAST, CNOT7, CDK19, EHHADH, WAS, TCF3, MYBL2, ASCL5, CXCL2, BMAL1, OGA, ATP7B, EBF1, NGFR, JUN, PARP9, SERPINA3, MAP2K3, RHOA, ACOX1, STAT6, SNAI2, LCP2, FBXW7, CASP2, HFE, RNASEH2A, PSMB9, PRDM1, FGF21, RTKN, RIGI, LOX, MIEF2, HIF1A, IFNA4, AR, ADRA1A, SKIC2, BCL6, ETV7, YTHDF2, HSPG2, NGEF, SLC39A14, BRCA1, RELA, TRIM24, ING4, CBFB, MBTPS1, CD70, MEIS2, EGR1, CCL7, PSMC1, DNMT3A, METAP2, KDM8, GDF9, RPSA, NOC3L, GSTO1, TGFBR2, ETS1, PML, TOX, UBE2I, MFSD2A, DEPTOR, GABPB2, NFKBIA, STMN1, AHR, CCND1, GH1, PAX5, CTNNBIP1, OBP2B, NXF3, HSD11B1, PMM2, JMY, VTN, RORC, GLI1, KLF5, FASLG, LIN28A, MRTFA, PDLIM2, YAP1, RIPK2, IGF1R, CLEC2A, MBNL2, SP1, ATF4, FN1, PARP2, LDLR, PIK3CG, TYR, NRG2, RB1, CYP19A1, NPC1, PNPLA8, SS18, FGF4, CREB3L1, M6PR, POU2AF1, CDCA4, CITED2, TRIB3, TAF6, EDN3, VDR, ZNF254, INSIG1, ZBP1, CAMK2B, MEF2D, IKBKG, HBEGF, CREBZF, GTF2B, RORA, ZNF429, IL6, ADRB3, ACACA, PTP4A2, NRG1, CD28, CCL15, ZNF43, CETP, MAP2K6, STXBP1, WT1, ZNF768, CYP7A1, STRN, NR4A1, JUNB, CREM, MPZ, SUPT20H, CTR9, CNTF, RAC1, BTK, CCDC22, RPS15, ERBB2, CDC20, SPI1, IL10, GABARAPL1, CLTB, LAMTOR1, CDKN2A, SBDS, NRAS, APOB, PTPN1, CCK, DUSP5, TBX2, IRAK4, TNFSF12, SASH1, APC, NFYC, HMOX1, CRTC1, PRKAA2, CLDN3, IL5, FOXL2, PAF1, SAMHD1, PDIA6, ZNF507, TNFRSF8, PRKCE, FZR1, STAT1, E2F4, ANGPTL4, GPRASP1, ZNF613, PPARA, TFRC, IRF5, PPARGC1B, IL33, AGPAT2, IL13, PRKAR1A, ZNF395, NSD2, EIF4E, CTLA4, CHUK, ZFP91, ZNF100, RBX1, EPHX2, ASCL2, FAS, CHEK1, HMG20A, PRNP, PTGER4, TPH1, ZNF91, EGF, IL12B, MAPKAP1, TLR9, IGF2R, OSM, MEF2C, IL1B, TCF4, HOXA5, MFAP5, CAMP, FBXO46, EPAS1, TSC2, ADCYAP1, MAP2K1, PRL, JAK2, NUMB, CDH5, CST5, SOCS1, KIF3A, IMMT, SPOP, NUPR1, POLDIP2, ATM, PRKAG3, RPTOR, ID2, PROX1, KLB, SENP3, CREB1, FGD3, NFIL3, COG7, MAP3K4, BDNF, CHKB, ACTL6A, ATP1A1, SLC17A6, TLR7, GPER1, FLT3, EIF2AK2, SOX4, GNB2, ZNF665, RPS6KB2, PBX3, ELAVL1, GABARAP, MAX, HNRNPD, IFNL1, KCNJ10, IFIH1, IFNAR2, VHL, FOLR1, NPPB, EGFL7, MLX, CFTR, GPAT4, USP47, NQO2, CCL11, CDKN1B, LPA, IL2, TXNIP, BAG1, EMP3, SEMA3A, CALCA, SREBF1, MUC1, SMARCA2, TNFSF13B, ALDH1A1, SMARCA4, MAP3K7, CD4, BICD2, NAB2, LEP, EGR2, PPARGC1A, AREG, CMTM8, ACLY, NR1H3, BMI1, PDE8A, RBCK1, INSR, PKNOX2, CSF3, PBK, DRAP1, PHIP, ERN2, SAMSN1, SP110, DDX39B, CEBPA, LASP1, CLEC11A, TAL1, PALMD, SLC6A2, NR5A2, SOX11, CDK8, IRF7, NLRX1, SERPIND1, MAP2K5, SH3TC2, NLRP11, MC1R, NOD2, ZMYND8, MYD88, SRF, PIK3CD, INS, MAPK7, TLN1, LYN, TNF, EXOSC10, TBK1, TNFSF14, TMEM79, PRKCA, ATR, MYB, CCL3, PPIF, PIK3R1, LCN2, HNF4A, COL1A1, DYNLT3, NEU3, DYSF, FA2H, CCAR2, NFYA, WFDC1, SCAP, USP4, RBBP9, MAP3K8, MBTD1, TNFSF10, RUNX2, ZGPAT, JAK1, SLC16A3, CLOCK, FCGR2A, GLUL, LRRC32, IRF8, IL12A, ELK4, MED1, CENPN, RASSF8, LGR4, CLTA, BRAF, CD40, ANG, IGF1, NFX1, RAC2, ARRB1, TGFBR1, SMARCA5, AGT, E2F6, IER3, CBX7, MAP4K1, E2F1, ACSS2, PLK2, MBOAT7, HGF, G3BP1, TPD52, MS4A1, BIRC3, GNA14, TAB1, ELOVL5, TGFB1, CARM1, SRC, RBL2, DNMT3B, IKBKE, ESRRA, POR, CXCL12, IL1A, PGR, FOXO4, BCAP31, ADIPOQ, GNB1, ZC3H12A, UCHL1, KDELR1, MEF2A, TP63, F2, TERT, ANGPTL8, NEO1, MAPK9, TLR3, IRF9, KHK, TSC22D3, TGM2, NFATC2, QKI, NANOG, CXCR4, STAT5A, CTBP2, LOXL3, IFNB1, BCL3, IFNL4, CLDN4, CREB3L2, RGN, EXOC8, CHRM2, ERBB3, DBI, RAB2A
